Gene lists read by software from the paper's tables and supplementary files (Rummagene). Names were converted to human gene symbols, whatever the organism studied; row order is not kept.

Genes (1402): AARS1, ABCB8, ABCF3, ABI1, ABI3, ABLIM3, ABT1, ACAA1, ACAP1, ACAP2, ACAP3, ACIN1, ACP1, ACSL1, ACTB, ACTG1, ACTN1, ACTN4, ACTR1A, ACTR1B, ACTR2, ACTR3, ACTR5, ACVR1B, ADA, ADAR, ADD1, ADD3, ADGRE5, ADGRG3, ADIPOR1, ADPGK, ADRM1, AEBP2, AGO4, AGPAT2, AHNAK, AHSA1, AHSP, AIP, AK2, AK3, AKIRIN1, AKIRIN2, AKNA, AKR1A1, AKT1, AKT1S1, AKT2, ALDOA, ALG6, ALKBH5, ALKBH7, ALPL, AMPD2, ANAPC16, ANKRD13A, ANKRD13D, ANKZF1, ANP32A, ANXA11, ANXA3, ANXA7, ANXA9, AP1B1, AP2B1, AP2M1, AP2S1, AP5B1, AP5Z1, APEH, APEX1, APH1A, APLP2, APOBR, APRT, AQP9, ARAP1, ARAP2, ARCN1, ARF4, ARF6, ARFGAP1, ARFGAP2, ARFRP1, ARHGAP1, ARHGAP17, ARHGAP25, ARHGAP30, ARHGAP45, ARHGDIA, ARHGDIB, ARHGEF1, ARHGEF18, ARHGEF2, ARID3B, ARL11, ARL2, ARL6IP5, ARL8A, ARPC1B, ARRDC1, ARRDC2, ARRDC3, ATF3, ATF7IP, ATG101, ATG13, ATG16L2, ATG2A, ATG2B, ATG9A, ATOSB, ATP13A1, ATP1A1, ATP2C1, ATP5F1B, ATP5PB, ATP5PD, ATP5PO, ATP6V1A, ATP6V1B2, ATP6V1E1, ATRAID, ATXN7L3, AURKAIP1, AVPI1, AXIN1, B2M, B3GNT8, B9D2, BAD, BAP1, BASP1, BAZ2A, BCL2A1, BCL3, BCL6, BHLHE40, BID, BIN2, BLTP1, BLTP2, BLVRB, BNIP3L, BRD1, BRD4, BRD9, BRMS1, BSDC1, BTAF1, BTF3, C10orf105, C11orf68, C14orf119, C16orf54, C19orf25, C19orf38, C19orf53, C1orf162, C2CD2L, C5AR1, C5AR2, C8orf33, CAB39, CACUL1, CACYBP, CALCOCO2, CALM1, CALM3, CAMLG, CANT1, CANX, CAP1, CAPN1, CAPN2, CAPNS1, CAPZA1, CAPZB, CCAR2, CCDC124, CCDC159, CCDC88B, CCDC88C, CCDC97, CCL5, CCND3, CCNG2, CCNI, CCPG1, CCR7, CCT3, CCT6A, CCT7, CD247, CD37, CD44, CD46, CD53, CD68, CD69, CD7, CD74, CD79B, CD81, CDC37, CDC42SE1, CDC42SE2, CDC50A, CDIPT, CDK9, CDKN1B, CDKN2D, CDT1, CDV3, CEACAM8, CEBPB, CELF2, CEMIP2, CERS2, CERS5, CFLAR, CHD2, CHD3, CHERP, CHFR, CHMP1A, CHMP1B, CHMP2B, CHMP3, CHMP4A, CHRAC1, CHTOP, CIC, CIDEB, CIRBP, CISH, CIZ1, CKLF, CLASP1, CLK3, CLN3, CLPTM1, CLTA, CLTB, CLUH, CMPK1, CMTM6, CNBP, CNNM3, CNOT3, CNPY3, COASY, COMMD1, COPE, COPG1, COPS5, COPZ1, CORO1A, CORO7, COTL1, COX4I1, COX6B1, COX7A2L, CPD, CPSF2, CRIP1, CRK, CRTC2, CSAD, CSDE1, CSF2RB, CSF3R, CSGALNACT2, CSK, CSNK1D, CSNK1G2, CSRNP1, CSRP1, CTDSP1, CTSD, CTSZ, CUEDC2, CUL3, CWF19L1, CXCR1, CXCR4, CYB561A3, CYB561D1, CYB5R1, CYBA, CYBC1, CYC1, CYRIB, CYSTM1, CYTH1, CYTH2, DAD1, DAP3, DAZAP1, DAZAP2, DCAF11, DCAF12, DCAF15, DCAF5, DCAF8, DCTN1, DDIT3, DDIT4, DDOST, DDRGK1, DDX17, DDX23, DDX24, DDX39B, DDX41, DDX49, DDX54, DDX56, DDX6, DEDD, DEDD2, DEGS1, DENND1C, DEPP1, DGAT1, DGAT2, DGKA, DGKD, DGKZ, DHRS13, DHRS7, DIABLO, DIAPH1, DLG4, DLGAP4, DMTF1, DMTN, DMXL2, DNAJB1, DNAJB11, DNAJB2, DNAJC5, DNAJC7, DNM2, DNPEP, DOCK2, DOK3, DPP7, DUS1L, DUSP1, DUSP2, DUSP6, DVL1, DYNLL1, DYSF, E4F1, ECH1, ECPAS, EEF1D, EEF2, EFHD2, EHBP1L1, EHD1, EIF2AK1, EIF3D, EIF3L, EIF4A1, EIF4A2, EIF4EBP2, EIF4G1, EIF4G2, EIF5A, EIF6, ELF1, ELOF1, ELOVL5, EMC10, EMC3, EMC4, EMC8, EMP3, ENO2, ENSA, ENTPD1, EPB41, EPM2AIP1, EPN1, EPX, ERBIN, ERF, ERGIC3, ERMARD, ERP29, ESYT1, ETFB, EVI2B, EWSR1, EZH1, EZR, FAM111A, FAM117A, FAM120AOS, FAM193A, FAM219A, FAM32A, FAM53B, FAM53C, FAM78A, FAM89B, FAM91A1, FANCA, FAR1, FBH1, FBRS, FBXO46, FBXW5, FCGR2A, FCMR, FERMT3, FFAR2, FGD3, FGR, FHOD1, FKBP1A, FKBP2, FKBP4, FKBP5, FKBP8, FLI1, FLII, FLOT2, FMNL1, FNBP1, FNBP4, FNIP1, FOS, FRAT1, FRAT2, FRMD8, FTH1, FUS, FXYD5, FYRD1, G3BP1, GABARAPL1, GABARAPL2, GAK, GAPDH, GAS2L1, GATAD2A, GATAD2B, GBP2, GCA, GFOD2, GFUS, GGA3, GHDC, GID8, GIGYF1, GIMAP1, GIPC1, GIT2, GLIPR1, GLIPR2, GLOD4, GLUL, GMFG, GMIP, GMPPA, GMPPB, GMPR2, GNAI2, GNB1, GNB2, GNB5, GNG5, GNPTG, GOLGA2, GOLPH3, GORASP2, GP1BB, GPBP1, GPBP1L1, GPI, GPR132, GPS1, GPS2, GRK2, GRK6, GSK3B, GSTO1, GSTP1, GTF3C1, GTPBP1, GTPBP2, GTPBP4, GUCD1, GUK1, GYG1, GYS1, GZF1, GZMA, GZMM, H1-2, H2AC6, H2BC21, H3-3A, H3-3B, HACD2, HADHA, HADHB, HCFC1R1, HCLS1, HCST, HDAC10, HDAC7, HDGF, HDLBP, HERC3, HERPUD1, HEXA, HEXIM1, HGS, HIF1A, HIPK1, HK3, HMG20B, HMOX2, HNRNPA2B1, HNRNPC, HNRNPDL, HNRNPF, HNRNPH3, HNRNPK, HNRNPL, HNRNPM, HNRNPUL1, HOOK3, HOPX, HRH2, HS1BP3, HSDL2, HSP90AA1, HSP90AB1, HSPA5, HSPA8, HYPK, IDH1, IDH2, IER2, IER5, IFI16, IFI35, IFNGR1, IFNGR2, IK, IL10RA, IL10RB, IL1RN, IL21R, IL24, IL2RB, ILF3, ILK, ILRUN, IMPDH1, ING4, INPPL1, INTS11, IP6K1, IQSEC1, IRF1, IRF2, IRF2BP2, IRF3, IRF9, IRS2, IST1, ITGA2B, ITGAL, ITGAM, ITM2B, ITPA, ITPK1, ITPRIP, JADE2, JAK1, JAK3, JDP2, JMJD8, JOSD1, JOSD2, JUNB, JUND, KANSL3, KARS1, KAT2A, KCTD12, KDELR1, KDM2A, KDM4B, KDM6B, KHSRP, KIAA0319L, KLF1, KLF13, KLF16, KLF2, KLF6, KLHDC3, KLHL21, KMT2B, KMT2D, KMT5A, KPNB1, KXD1, LAG3, LAMTOR2, LAMTOR4, LAMTOR5, LAPTM4A, LAPTM5, LASP1, LAT, LAT2, LBR, LCK, LCN2, LCP1, LDB1, LENG8, LGALS1, LIMD2, LIMK2, LIN7A, LINGO3, LITAF, LLGL2, LMAN2, LMF2, LMO2, LNPEP, LPCAT1, LPCAT3, LPXN, LRCH4, LRG1, LRIG1, LRP10, LRRC41, LSM10, LSP1, LTAP1, LTB4R, LTF, LUC7L2, LYL1, MACROH2A1, MAD2L1BP, MAML1, MAN2B1, MANSC1, MAP2K1, MAP2K2, MAP2K7, MAP3K3, MAP4K4, MAPK1, MAPK14, MAPK8IP3, MAPKAPK2, MAPKAPK3, MARCHF9, MARCKS, MARF1, MARK2, MAT2B, MAX, MAZ, MBD1, MBD2, MBD3, MBD6, MBNL1, MBOAT7, MBTD1, MCL1, MCM7, MCRS1, MDH2, MED13L, MED25, MEGF9, METAP1, MFF, MFSD1, MGAT4B, MICAL1, MIDN, MIER1, MINDY1, MISP3, MKNK2, MKRN1, MLF2, MLLT1, MLLT11, MLX, MLXIP, MMADHC, MMP24OS, MOB1A, MOB2, MOB3A, MPC2, MPDU1, MPG, MRPL28, MRPL55, MRPS11, MRPS2, MRPS24, MRPS34, MRPS5, MRTFA, MSRB1, MTA1, MTA2, MTMR3, MTPN, MTX1, MVB12A, MXD1, MYC, MYD88, MYDGF, MYH9, MYL12A, MYL12B, MYL6, MYLIP, MYO1F, MYO1G, MYO9B, MYPOP, NAA38, NAA50, NACA, NADK, NAMPT, NAPA, NBEAL2, NCF2, NCF4, NCK2, NCOA5, NCOR2, NDEL1, NDFIP1, NDUFA3, NDUFB10, NDUFB7, NDUFS7, NDUFV2, NELFA, NFAM1, NFAT5, NFATC2, NFKB1, NFKB2, NFKBIA, NHERF1, NIBAN1, NIPAL3, NIPSNAP2, NISCH, NKG7, NLRC4, NME3, NOSIP, NOTCH1, NOTCH2, NPEPPS, NPL, NR1H2, NR4A1, NUBP2, NUCLEOLIN, NUDT16, NUDT22, NUMA1, NUMB, NUP153, NUP210, NUP62, NUP98, NXF1, OAZ2, OGDH, OGFR, OPLAH, OS9, OSBP2, OSTF1, OXA1L, P2RY13, P4HB, PACS1, PAK2, PAM16, PATL1, PBXIP1, PCBP1, PCBP2, PCIF1, PCK2, PCMT1, PCNP, PDCD4, PDE7A, PDIA3, PDIA6, PDLIM2, PDLIM7, PEA15, PEAK3, PELI1, PER1, PES1, PEX14, PEX16, PEX19, PFKFB4, PFN1, PGD, PGLS, PGP, PHC2, PHF20, PHF21A, PHIP, PHPT1, PI4KA, PICALM, PIK3CD, PIK3IP1, PIK3R5, PILRA, PIM1, PINK1, PIP4K2A, PIP4P2, PIP5K1A, PIP5K1C, PITPNM1, PKM, PKN1, PLEKHM2, PLIN3, PLK3, PMF1, PML, PMPCA, PNN, PNPLA2, PNRC1, POGZ, POLD4, POLDIP3, POLE3, POLE4, POLG, POLR2L, POMT1, POP4, POU2F2, PPCS, PPIA, PPIB, PPME1, PPP1R10, PPP1R12C, PPP1R15A, PPP1R15B, PPP1R18, PPP1R9B, PPP2CA, PPP2R1A, PPP2R5B, PPP2R5C, PPP3CB, PPP6R1, PRCP, PREX1, PRF1, PRKAR1A, PRKCD, PRKCSH, PRKRIP1, PRMT2IP, PRPF19, PRPF8, PRR14, PRRC1, PRRC2C, PSAP, PSIP1, PSMA6, PSMA7, PSMB10, PSMB4, PSMB6, PSMC4, PSMC5, PSMD2, PSMD8, PSME2, PSMF1, PSMG2, PTBP1, PTBP3, PTEN, PTGES2, PTGES3, PTOV1, PTP4A1, PTP4A2, PTPN18, PTPN6, PTPRC, PXN, PYGL, PYGO2, QARS1, QRSL1, R3HDM4, RAB11B, RAB11FIP1, RAB18, RAB1B, RAB21, RAB35, RAB4B, RAB5B, RAB5C, RAB7A, RAB8A, RABGGTA, RABL6, RAC2, RACK1, RAD23A, RAD23B, RAD9A, RAF1, RALB, RANGAP1, RARA, RASA2, RASAL3, RASGRP2, RASGRP4, RASSF2, RASSF3, RASSF5, RASSF7, RAVER1, RB1CC1, RBBP5, RBM25, RBM38, RBM5, RELA, RELB, RELT, REM2, RFC2, RGS10, RGS19, RHBDD2, RHOA, RHOB, RHOG, RHOT2, RICTOR, RILP, RIN3, RIPK1, RIPOR1, RLF, RNF10, RNF126, RNF145, RNF181, RNF19B, RNF216, RNF220, RNF25, RNF40, RNPEPL1, RPL13A, RPL15, RPL27A, RPL3, RPL30, RPL32, RPL7A, RPL8, RPN1, RPN2, RPS12, RPS15, RPS15A, RPS16, RPS17, RPS20, RPS21, RPS6KA1, RPS6KB2, RPUSD1, RRAGC, RRP1, RSAD2, RSRP1, RTCB, RTF2, RTN3, RTN4, RUNX3, RXRA, S100A4, S1PR4, SAFB2, SAP30BP, SARAF, SART1, SBNO2, SCAF11, SCAMP2, SCRIB, SDCBP, SDF4, SDHAF2, SDHAF3, SDHB, SEC22C, SEC23B, SEC24C, SEC61A1, SELENOF, SELENOT, SELPLG, SENP5, SEPHS2, SEPTIN1, SEPTIN9, SERINC1, SERINC3, SERP1, SERTAD1, SF1, SF3A1, SF3B1, SF3B6, SFPQ, SFXN5, SH2B1, SH2D2A, SH2D3C, SH3BGRL3, SH3BP2, SH3GL1, SHISA5, SHMT2, SIK3, SIPA1, SIRT7, SKP1, SLA2, SLC12A6, SLC12A9, SLC15A3, SLC25A11, SLC25A28, SLC25A39, SLC25A44, SLC27A3, SLC2A6, SLC31A2, SLC35B2, SLC39A1, SLC3A2, SLC44A2, SLC4A1, SLC4A2, SLC6A6, SMAP2, SMG7, SMIM14, SMIM29, SMPD1, SNAP23, SNF8, SNN, SNRK, SNRNP200, SNRNP35, SNRNP70, SNW1, SNX1, SNX27, SNX3, SOCS3, SORBS3, SORL1, SP1, SP3, SPAG9, SPARC, SPCS1, SPEN, SPG11, SPG21, SPI1, SPINT2, SPPL2A, SPRYD3, SPSB3, SPTAN1, SPTB, SQOR, SQSTM1, SRBD1, SRF, SRGN, SRP14, SRP68, SRPRA, SRRM2, SRSF2, SRSF3, SRSF4, SRSF5, SRSF6, SRSF9, SSH2, SSH3, SSNA1, SSRP1, SSU72, ST3GAL2, ST6GALNAC6, STARD3, STARD7, STAT3, STAT4, STAT5A, STAT5B, STIM1, STING1, STIP1, STK10, STK17A, STK25, STK38, STK40, STMP1, STRADA, STRAP, STT3B, STX11, STX16, STX3, STX5, STXBP3, SUGP2, SUMO3, SUN2, SUPT6H, SURF4, SUSD6, SYNGR2, SZRD1, TAB2, TAF10, TAF11, TAF6, TAGLN2, TALDO1, TANGO2, TANK, TAOK2, TBC1D10A, TBC1D10B, TBC1D10C, TBC1D17, TBCC, TCF7, TCHP, TCIRG1, TDP2, TECPR2, TENT5A, TEPSIN, TERF2IP, TESK1, TET2, TEX264, TFCP2, TFEB, TGFB1, TGFBR2, THAP7, TIAL1, TIMMDC1, TIMP2, TJAP1, TLE5, TLN1, TLNRD1, TLR2, TMBIM6, TMED10, TMED2, TMED4, TMEM109, TMEM120A, TMEM120B, TMEM127, TMEM160, TMEM184B, TMEM222, TMEM259, TMEM43, TMEM94, TMEM9B, TMPO, TMSB10, TMT1A, TMUB1, TMUB2, TNFAIP2, TNFAIP3, TNFRSF13C, TNFRSF14, TNFRSF1A, TNFRSF1B, TNFRSF25, TNFRSF8, TNFSF10, TNIP1, TNIP2, TNK2, TNRC18, TNRC6B, TOMM22, TOPORS, TPD52L2, TPM3, TPP1, TPRG1L, TPT1, TRADD, TRAF4, TRAF7, TRAFD1, TRAPPC10, TRAPPC11, TRAPPC14, TRERF1, TRIB1, TRIM21, TRIM25, TRIM28, TRIM41, TRIP12, TRMT2A, TSC2, TSC22D4, TSEN34, TSSC4, TST, TTYH3, TUBA1B, TUBB1, TWF2, TXN2, TXNDC5, TXNIP, TXNL1, TYK2, TYROBP, U2AF2, UBA2, UBAC2, UBALD2, UBAP1, UBC, UBE2D3, UBE2J2, UBE2M, UBE2R2, UBE2V1, UBN1, UBR4, UBTF, ULK1, UNC119, UNC13D, UNC45A, UPF1, UPF2, UPP1, UQCC3, UQCR10, UQCR11, UQCRC2, UQCRH, URM1, USB1, USF1, USF2, USP19, USP20, USP38, USP39, UVRAG, VAMP8, VASP, VAV1, VCAN, VDAC3, VIM, VMP1, VPS16, VPS25, VPS26B, VPS39, VPS4A, VPS4B, VSIR, WASF2, WASHC4, WBP2, WDR1, WDR26, WDR59, WDR82, WDR83OS, WDTC1, WIPF1, WWP2, XPO1, XPO6, XRCC5, XRCC6, YBX3, YDJC, YIPF2, YIPF3, YKT6, YME1L1, YPEL5, YWHAB, YWHAG, YWHAZ, YY1AP1, ZACN, ZAP70, ZBTB4, ZBTB7B, ZC3H11A, ZC3H12A, ZDHHC12, ZDHHC18, ZDHHC2, ZDHHC5, ZEB2, ZER1, ZFAND3, ZFAND5, ZFP36, ZFP36L2, ZFTRAF1, ZGPAT, ZMPSTE24, ZNF106, ZNF143, ZNF207, ZNF281, ZNF385A, ZNF394, ZNF580, ZNF672, ZNF768, ZNF776, ZNF787, ZNF865, ZNHIT1, ZSWIM6, ZSWIM8
Column: 41467_2020_20087_MOESM11_ESM.xlsx-Supplementary_Data_8B-MohammadiVg_WHLBLD
Caption: S-LDSC. We determined that the non-coding annotations retained the bulk of the overall signals (**8**)  Supplementary Dataset 8

Genes (577): AAAS, ABCB10, ABCB8, ABCF3, ABT1, ACADVL, ACIN1, ACSL5, ADNP, AEBP2, AGAP2, AGO2, AIP, AKAP10, AKAP8, AKAP9, ALKBH1, ALKBH3, ANAPC2, ANKRD23, ANKRD49, ANLN, ANP32E, AP3M1, ARAP2, ARFIP2, ARHGAP19, ARID1A, ARL2BP, ARL6IP1, ASAP1, ASB1, ASB6, ASF1B, ATF2, ATF7, ATG9A, ATMIN, ATP2A2, ATP6V1B2, ATXN1L, B4GALT2, B4GALT4, BBX, BCL2L13, BICRAL, BMPR2, BORCS8, BPNT1, BRCA2, BSDC1, BTBD10, BTG2, BTN2A1, C11orf68, C16orf54, C1orf52, C3orf38, C9orf40, CABIN1, CAD, CAPN7, CBL, CC2D1A, CCAR2, CCDC34, CCNC, CCNG2, CCNT1, CD2BP2, CDC42SE1, CDC6, CDPF1, CENPW, CEP120, CEP350, CEP44, CES2, CFAP36, CHD1, CHTF18, CIAPIN1, CIRSR, CLCN3, CLINT1, CLK3, CNOT11, CNOT7, COG5, COG7, COMMD5, COPG1, COPS7A, COQ10B, COX15, COX16, CPNE1, CREBZF, CRK, CRLS1, CRY2, CSDE1, CSNK1G2, CSNK2A1, CTDP1, CUL3, CUL4A, CWC27, CYB5R4, DARS2, DAZAP1, DCAF15, DCAF7, DCK, DCTN4, DDHD1, DDHD2, DDX28, DDX50, DENND4A, DENND4B, DENND5A, DGKZ, DHDDS, DIAPH1, DIAPH3, DIMT1, DNAJC30, DNAJC7, DNMT3A, DNPEP, DNTTIP2, DUS1L, DUS2, DVL2, EBNA1BP2, ECE2, EED, EEF2K, EGR2, EIF3A, EIF4ENIF1, EIF4G1, ELP6, ENOPH1, EPM2AIP1, ERGIC1, EXOC5, EXOSC3, EZH1, FAABTP, FAM111A, FANCF, FBXO8, FEZ2, FIG4, FLII, FNDC3A, FUBP3, G6PC3, GABPB1, GATD1, GBF1, GCNT7, GEMIN6, GFOD1, GFUS, GINS4, GLUD1, GMCL1, GMEB2, GMPS, GNA13, GNAI3, GNB2, GNG5, GNPAT, GOLGA4, GOLGB1, GOLPH3, GOPC, GOSR1, GPATCH8, GPN1, GPR132, GRSF1, GRWD1, GTF2A1, GTF2E1, GTF2F2, GTPBP3, HAUS6, HDAC9, HELZ, HERC4, HIVEP2, HIVEP3, HMG20B, HNRNPA3, HNRNPUL2, HSPA9, HUS1, IARS2, ICE1, IDH3A, IER5, IFNGR2, IFT52, IL17RA, IL27RA, IMMP1L, INTS12, IRAK1BP1, ITPRID2, ITSN2, JAK3, KAT14, KAT6A, KCNQ5, KDM1B, KDM4C, KDSR, KEAP1, KIF13B, KIF15, KIF18B, KLC2, KLHDC10, KMT2D, KMT2E, KTN1, LAMTOR2, LARP4, LCMT2, LMAN1, LNPEP, LRRC57, LRRFIP2, LUZP1, LYAR, LYPLAL1, LYRM7, LZTR1, MAP3K11, MAP3K2, MARK4, MARS2, MAST2, MAVS, MCAT, MCEE, MCMBP, ME2, MED11, MED21, MED22, MED6, MED7, METAP2, METTL5, MFF, MIA2, MIER2, MIIP, MIMS1, MLH1, MLLT10, MLX, MMADHC, MMS19, MOGS, MRPL47, MRPL9, MRPS16, MRPS24, MTA1, MTERF4, MTF2, MTFR1, MTFR1L, MTIF3, MTMR3, MTR, MTRF1, MYCBP2, MYD88, NAA25, NCAPH2, NCK1, NCKIPSD, NCOA1, NCOA2, NCSTN, NDST2, NDUFAB1, NDUFAF4, NEU3, NF2, NFKBIB, NFYC, NGRN, NIT1, NOC3L, NOL9, NPAT, NPC1, NSD1, NSFL1C, NT5C, NT5DC4, NUCLEOLIN, NUDC, NUDT15, NUDT22, NUMB, ODR4, ORC1, OSBP, OSBPL11, OSBPL2, OTULIN, P3H1, PABPN1, PAFAH1B1, PALS2, PAPOLA, PARL, PATZ1, PBRM1, PDE12, PDXP, PELO, PELP1, PEX14, PFDN1, PFKFB4, PFN1, PGAM5, PHB1, PHC3, PHIP, PIAS1, PIGK, PINX1, PLEKHM2, PLK4, PLPP6, PLRG1, PNISR, PNPLA6, POLDIP3, POLH, POLQ, POLR2H, POLR2K, POLR3A, POMGNT1, POU2F1, PPCDC, PPP2R2A, PPRC1, PRCC, PROSER1, PRPF31, PRPF40A, PSEN1, PSMD8, PSPC1, PTPN1, PURB, PWP1, PYGO2, QARS1, QTMAN, QTRT2, R3HCC1L, R3HDM2, RAB6A, RALA, RAP2A, RARS2, RASSF7, RAVER1, RB1CC1, RBBP5, RC3H1, RC3H2, RCCD1, RELT, RETREG2, RFX7, RGP1, RHOQ, RLF, RNF114, RNF20, RNF25, RNF31, RNF40, RNF8, RNPC3, RPRD1B, RPRD2, RPUSD2, RREB1, RRM1, RRS1, RSL24D1, RTF1, RUFY1, S100PBP, SACS, SAFB, SAFB2, SBNO1, SCAMP4, SCPEP1, SEC13, SEC22A, SEC24B, SEC31A, SECISBP2, SENP1, SENP2, SENP5, SERINC1, SERINC3, SF3B1, SFSWAP, SH3GL1, SIKE1, SIN3B, SIRT2, SKP2, SLC25A13, SLC25A38, SLC25A44, SLC30A6, SLC35D1, SLC43A1, SLC52A2, SLMAP, SLTM, SMC3, SMC5, SMCR8, SMG7, SMIM10L1, SMYD5, SNX27, SP2, SP3, SPAG9, SPATA24, SPCS1, SPDL1, SPEN, SPRYD7, SRF, SRP54, SRPRB, SRRD, SS18L2, ST6GALNAC6, STAM, STAMBP, STAT2, STAU2, STX5, SYF2, SYNCRIP, TADA3, TAF11, TAF4, TAF8, TBC1D31, TBL2, TBP, TCF20, TEN1, TESK1, TEX10, TEX30, TFIP11, THAP4, THOC5, THRAP3, TIMM17A, TJAP1, TM9SF1, TMCO1, TMEM126B, TMEM161B, TMEM168, TMEM214, TMEM39A, TMEM42, TMEM64, TMEM87B, TMEM94, TMUB1, TMUB2, TNPO1, TP53BP1, TRAFD1, TRAK2, TRAPPC8, TRIM24, TRIM32, TRIM37, TRIM56, TRRAP, TSC1, TSN, TUBGCP4, TXLNA, TXNDC12, TXNL1, TYSND1, U2AF2, UBE2H, UBE4A, UBE4B, UBN1, UBQLN1, UBR1, UBXN2A, UBXN4, UNK, URB2, USF1, USP1, USP20, USP28, USP34, USP47, USPL1, UTP15, UTP3, UTP6, VAMP3, VPS54, WBP1L, WDHD1, WDR53, WDR55, WDR75, WDR76, XPO5, XPO7, XPR1, YEATS2, YJU2, ZBED5, ZBTB40, ZBTB5, ZBTB7B, ZC3H4, ZC3H8, ZDHHC12, ZKSCAN1, ZMPSTE24, ZMYM2, ZNF121, ZNF148, ZNF207, ZNF263, ZNF3, ZNF346, ZNF507, ZNF511, ZNF609, ZNF646, ZNF721, ZNF770, ZNFX1, ZWILCH
Column: 41467_2020_20087_MOESM11_ESM.xlsx-Supplementary_Data_8B-MohammadiVg_Geuvadis
Caption: S-LDSC. We determined that the non-coding annotations retained the bulk of the overall signals (**8**)  Supplementary Dataset 8

Paper: PMC7721881 (part 81 of 81)
